Paper: PMC2776474
Gene lists read by software from the paper's tables and supplementary files (Rummagene). Names were converted to human gene symbols, whatever the organism studied; row order is not kept.

Column: gap072.nxml--Gene_or_locus
Caption: To detect microsatellite D19S884 alleles we designed our own primers (Table **I**)  Primers used for qRT–PCR and microsatellite genotyping18SFBN1FBN2FBN3LTBP-1LTBP-2D19S884
Genes (5): FBN2, LTBP2, FBN1, LTBP1, FBN3
